Paper: PMC9238072 (part 3 of 3)
Gene lists read by software from the paper's tables and supplementary files (Rummagene). Names were converted to human gene symbols, whatever the organism studied; row order is not kept.

Column: 12915_2022_1349_MOESM2_ESM.xlsx-Table_S3_-_humans_and_mice-Unnamed_3
Genes (116): SYNE4, OTOF, SPNS2, EYA4, S1PR2, MPZL2, HARS1, MARVELD2, COL1A1, ADGRV1, GLI3, COL9A3, HOMER2, MYO15A, MAP1B, MYO7A, COL4A4, BSND, COL9A2, ATP2B2, LRTOMT, PPIP5K2, SERPINB6, TPRN, OTOA, ROR1, MITF, PTPRQ, GRXCR2, PAX3, ACTG1, ILDR1, TECTA, SLC17A8, HGF, COCH, COL11A1, ESRRB, COL11A2, SLC26A5, USH1G, CLRN2, COL9A1, WHRN, COL4A3, GJB2, RIPOR2, P2RX2, SLC7A8, RDX, PJVK, REST, FOXI1, TMC1, CLIC5, MSRB3, CIB2, OTOG, TCOF1, HOXB1, CLDN14, POU3F4, NDP, KITLG, DIAPH3, CDC14A, GIPC3, CLPP, PDZD7, TMPRSS3, LHFPL5, PLS1, SLC12A2, CHD7, PCDH15, LOXHD1, DMD, CABP2, GJB3, KCNQ1, KCNQ4, EYA1, POU4F3, MYH9, SOX10, KCNE1, CLDN9, EPS8, ESPN, WBP2, KCNJ10, TMIE, ATOH1, USH1C, GSDME, USH2A, STRC, OTOGL, ST3GAL5, SLC26A4, CRYM, EDN3, GRXCR1, CDH23, MYO3A, EPS8L2, HOXA2, SLITRK6, GJB6, EDNRB, ELMOD3, SIX1, CEACAM16, TRIOBP, GPSM2, MYO6

Column: 12915_2022_1349_MOESM2_ESM.xlsx-Table_S3_-_humans_and_mice-Unnamed_4
Genes (116): MSRB3, ELMOD3, CRYM, KITLG, ACTG1, GJB6, CDH23, HOMER2, LOXHD1, LRRC51, PDZD7, EPS8, CLDN14, MYO3A, PCDH15, ST3GAL5, RIPOR2, COCH, SLC26A4, TMC1, TMPRSS3, FOXI1, CLPP, HOXB1, PTPRQ, COL11A1, SYNE4, CABP2, GSDME, BSND, GPSM2, KCNJ10, COL11A2, CLRN2, OTOA, COL1A1, PAX3, CLIC5, SPNS2, ADGRV1, HOXA2, MPZL2, MITF, POU3F4, MYO7A, EDNRB, KCNQ4, MYH9, MYO15A, NDP, P2RX2, PLS1, COL9A1, SOX10, CIB2, TPRN, RDX, KCNQ1, USH1C, TRIOBP, HGF, ILDR1, COL9A3, EYA1, MYO6, OTOG, WBP2, ATP2B2, ESRRB, SLITRK6, ROR1, HARS1, TECTA, GRXCR1, GLI3, MAP1B, MARVELD2, GRXCR2, PPIP5K2, ESPN, GIPC3, SLC7A8, SLC12A2, COL9A2, OTOGL, CDC14A, USH2A, SLC17A8, COL4A4, S1PR2, GJB2, REST, USH1G, GJB3, CHD7, POU4F3, SIX1, EYA4, KCNE1, CEACAM16, OTOF, TMIE, EDN3, TCOF1, DIAPH3, SLC26A5, WHRN, ATOH1, CLDN9, SERPINB6, LHFPL5, COL4A3, PJVK, DMD, STRC, EPS8L2

Column: 12915_2022_1349_MOESM2_ESM.xlsx-Table_S3_-_humans-Unnamed_2; 12915_2022_1349_MOESM2_ESM.xlsx-Table_S3_-_humans-Unnamed_3
Genes (62): MET, GAB1, BDP1, MYH14, MCM2, DCDC2, OSBPL2, SLC52A2, KARS1, TWNK, TNC, AMMECR1, NARS2, ESRP1, IFNLR1, DMXL2, TJP2, POLR1C, SEMA3E, SLC22A4, SLC52A3, PRPS1L1, PRORP, GJB1, TRRAP, SCD5, GRHL2, AIFM1, TBC1D24, SIX5, PNPT1, NLRP3, SMPX, SNAI2, HSD17B4, GJE1, WFS1, MEPE, LARS2, GRAP, POLR1D, USP48, DIAPH1, PRKCB, TMEM132E, DIABLO, PSMC3, CCDC50, COL4A5, TBL1Y, MIA3, TSPEAR, PTPN11, CD164, HARS2, PDE1C, DSPP, PEX1, COL4A6, ADCY1, TUBB4B, ERAL1

Column: 12915_2022_1349_MOESM2_ESM.xlsx-Table_S3_-_mice-Unnamed_3
Genes (487): SEMA3F, MMP14, SOBP, BSN, SPTBN1, PTEN, SLC4A10, TBCE, NF2, TESK2, NTRK3, DNASE1, NEU1, CYP17A1, ZNF469, MAG, LMNA, KIF13A, C2CD2L, CPLX1, SLC19A2, LRIG2, SCARB2, XIRP2, ATP8A2, AQP4, TMEM51, GPX1, CACNA2D3, CSNK1G3, FBXO24, KCNA10, ISL1, MIF, DIO2, GABRB2, LMX1A, FAS, JAG1, SLC44A2, ATG4B, CAMLG, ABHD12, ANKRD11, GGT1, PMP22, PKD1, TNF, EPHB3, TPO, DLX1, BLOC1S6, CSF1R, UBE2G1, BBS1, LSM14A, BAP1, LRIG1, LIN28B, PTCHD1, SLC1A3, ATP6V1B1, RAB39B, PHEX, HES1, SNAP25, PPP2R5E, SCRIB, SRRM4, MED25, AGAP1, ARSB, CHRNB2, USP53, MBP, DBNL, INSM1, MED28, PTK7, DYNC1LI1, WARS2, CBLN3, DOCK9, ERCC8, CES1, AFAP1L2, PLAG1, DVL3, TECTB, UBE2B, RAB11FIP3, ERCC6, CACNA1D, TTC8, CLDN11, MKKS, EWSR1, RB1, ELMO3, QKI, ALMS1, FSCN2, XPA, CTNNB1, NTF3, TBX18, ANKRD24, THBS2, ACAN, VANGL2, HOXA1, PKHD1L1, DLX5, POU4F1, USP42, MAP3K1, CYBA, DUSP6, CACNG2, MYO18B, IGF1, OC90, BLVRB, MAZ, PTN, AP3D1, HCN2, CEP250, SOD1, IFT56, BMP4, GUSB, PRKRA, CACNB2, SOX9, CKB, ADGRB1, ESR2, SMARCC2, MKRN2, SPRY2, PEX3, TSHR, ADIPOQ, NPR3, FGF23, BLOC1S5, POU1F1, KIF5A, SCUBE3, AP3S1, FADS3, NLK, IKZF2, DDR1, SGMS1, GPR50, GABRA5, SLC12A6, CELSR1, ERBB4, MYCN, HERC1, TBX1, MCU, ESPNL, SELENOK, UBE3B, FGFR1, LSM1, CACHD1, BMI1, SLC4A7, CSF1, PLSCR5, PROP1, NISCH, ITGA8, BICD1, KIT, ERLEC1, CLEC16A, NOTCH1, KCNK5, MCIDAS, CFH, CDK5RAP1, NOG, METTL5, FGF3, AHSG, THRB, PRRX1, TMPRSS2, GOLPH3, PHF20, NAV2, CASP3, EDNRA, GJC3, NIN, MCOLN3, NFKB1, ARV1, NEUROD1, PPFIA3, LGALS3, CDC50B, DNM1, FBXO11, HIRIP3, EMX2, MAP1A, GATA3, NOXO1, FAM107B, LARGE1, UCN, TMEM135, HMX2, NPC1, CAPZB, TUB, CCDC88C, FOXG1, FERRY3, PCP4L1, MECOM, PPM1A, SRSF7, LRIG3, PCYOX1L, PAX2, GPR152, NTRK2, DCTD, OPA1, TGFA, KIF3A, OTX1, P3H1, RAP1GAP2, SLC4A11, ATP2B1, AP3M2, MYC, AAK1, APOE, MGRN1, MPDZ, FZD4, NECTIN3, MAP3K4, ACSL4, CGA, LMO4, STRN, GABRB3, ACVR2A, ABLIM2, FGFR3, SOX2, MAFB, BAIAP2L2, FOXO3, GRID1, SLC7A14, KLHL18, SPTBN4, APP, CTSD, ADIPOR1, SCN8A, FBXO2, ZFYVE26, NGFR, ZCCHC14, CORO1C, GGA1, FGF20, KCNMA1, ZEB1, KLHDC7B, IFT88, USP30, LAMA2, SORCS2, FIGN, KL, SH3PXD2B, TGFB2, GAS2L2, PANX1, MDK, OXGR1, AXIN1, ASIC3, AHRR, TNFRSF11B, DNAJC5, PRMT9, SFSWAP, CDC37L1, NHERF1, CXCR2, GBX2, KLK5, SLC30A4, FAM20C, IL10RA, FOS, NRP1, MREG, NTN1, USP43, FBXO33, NEUROG1, NPTN, NECTIN1, PLIN4, OTOP1, FRS2, RRBP1, BLOC1S4, FBXO41, NR2F1, TGIF1, ATP8B1, HCN1, NFATC3, GET1, BBS4, TFAP2A, FHOD3, CCN5, GPR156, IDUA, TOX, GNE, SNAP91, PHF3, CIMIP2B, LBH, CXXC1, BHLHE40, PLCB4, EPYC, LDHB, CHRNA9, CDC42, CIMAP1D, MANF, CDCA5, CCDC92, NEDD4L, HPN, APAF1, POLG, CAMSAP3, DUOX2, TMTC4, SLC5A5, RAF1, PAX9, ACTL6B, LATS1, IL1R2, PNOC, FBXL15, JAG2, ADAMTS15, TMC2, KRTCAP2, ATOH8, EFNB2, SLC12A7, NR4A3, RELCH, MAP1S, ZNF775, CSNK1G2, PSAP, PAK1, CS, ELMOD1, OTOS, IFT20, TRIM37, IRS1, RBPJ, EMB, ACTB, GFI1, CHD4, PRRC2C, PAX8, BARHL1, THRA, ARHGAP29, LFNG, WDR45, OCLN, NEK5, USP39, YWHAH, CLUH, NOTCH3, SALL1, MYH1, MPV17, ENPP1, SETD5, SPRED1, ASPN, WDTC1, ESRRG, BCL2, AP1G1, YWHAE, DUOXA2, RTN4, TRPV4, OXSM, MINAR2, PPP1R14A, STK11, BPIFA1, TBX10, SLC7A11, BDNF, SALL4, HES5, RET, RERE, LRRTM3, COL2A1, ARHGAP21, CSTB, PTPN6, LRP2, TRAM2, DCLK1, ATF2, CEP85L, TMCO6, DNMBP, CDKN1B, PHF6, RPL38, RFXAP, CDK14, EPHA4, MOS, HOXB2, EPHB1, SCAMP2, NOX3, CDKN2D, VTI1A, NAGLU, IRS2, FST, ERCC1, ATP6V0A4, ARSA, SLC4A2, SYNJ2, MCPH1, DIO3, FGFR2, ZNF24, IKZF5, TMEM145, DNM3, ALDOC, CYS1, GATA2, U2AF2, HIPK3, KLC2, OSBPL8, SUN1, HMX3, EPN3, BRD2, EPHB2, TRIM39

Column: 12915_2022_1349_MOESM2_ESM.xlsx-Table_S3_-_mice-Unnamed_4
Genes (487): SLC44A2, SALL4, SNAP91, MAP3K4, LIN28B, ADAMTS15, BAP1, CCDC92, ATOH8, FADS3, MCIDAS, EMX2, GPR156, SUN1, MOS, ADIPOR1, XIRP2, GATA2, ACTL6B, RAP1GAP2, SLC4A7, CACNA2D3, MAP3K1, FBXO2, GPX1, FBXO41, RPL38, KIT, CDKN1B, ALDOC, KLHDC7B, ALMS1, NOX3, OTOS, FOXO3, EPN3, MMP14, ERCC6, PTEN, IDUA, SOX2, LRIG1, HERC1, ATP2B1, SYNJ2, ZEB1, ZCCHC14, MCOLN3, ELMOD1, DBNL, ASIC3, SLC30A4, CSNK1G3, ATP8B1, MCPH1, ATP8A2, NOTCH3, ARSA, BMI1, RBPJ, CDK14, CBLN3, FGFR2, SCN8A, MPV17, NOTCH1, CDC42, BBS4, NTF3, IRS1, CPLX1, ARSB, DDR1, EFNB2, PAK1, MBP, AFAP1L2, FBXO24, BRD2, MAZ, GPR50, LMO4, MAP1S, GNE, AP1G1, TMPRSS2, CEP250, EDNRA, THBS2, ERBB4, RAB11FIP3, PHF20, OCLN, CDKN2D, DNM3, ANKRD11, PMP22, UCN, BLOC1S4, AGAP1, SLC4A11, ERLEC1, POLG, THRB, CSTB, SPTBN4, STK11, JAG2, IL10RA, NTN1, MYCN, RERE, TMEM51, IRS2, TMTC4, DCTD, SCAMP2, NRP1, DUOXA2, NGFR, SLC4A2, VANGL2, PHF6, QKI, BPIFA1, IKZF5, NOXO1, RTN4, CACNB2, MINAR2, JAG1, GRID1, DIO3, ERCC8, CFH, PHEX, ACTB, PTPN6, ACVR2A, ACSL4, TBX10, FAM20C, YWHAE, TMEM135, SLC12A7, XPA, ATG4B, MREG, SELENOK, VTI1A, PANX1, ZNF469, DNM1, NPTN, METTL5, BCL2, HIPK3, FBXO33, CLUH, PSAP, BAIAP2L2, NHERF1, CHRNB2, CYBA, ABHD12, TESK2, TBX1, FOXG1, ESPNL, UBE3B, SLC12A6, AP3S1, IGF1, MAFB, ABLIM2, SCUBE3, NR4A3, CCN5, ESRRG, SALL1, MDK, NR2F1, LARGE1, PKHD1L1, OTOP1, IFT56, ATP6V0A4, BARHL1, ZNF775, TMEM145, RAF1, MYC, CKB, PLCB4, GGA1, FERRY3, PRMT9, DNASE1, CCDC88C, BLOC1S5, U2AF2, BICD1, CDK5RAP1, FGF23, TTC8, ITGA8, NISCH, PPP2R5E, WDTC1, CACNA1D, OPA1, HCN2, NIN, CAMLG, TNFRSF11B, DNMBP, FAS, PRKRA, USP42, SLC7A14, CIMAP1D, LSM14A, MAP1A, RFXAP, GFI1, ALG10, NAV2, AHSG, TMCO6, CDCA5, RELCH, MAG, OC90, TNF, DVL3, GABRB3, ARHGAP21, FBXO11, PTK7, THRA, TGFA, CGA, LMX1A, CIMIP2B, LRRTM3, MECOM, KLK5, PCP4L1, FGF3, PLAG1, CSF1R, SPRED1, SMARCC2, KL, USP30, MYH1, ISL1, PTCHD1, MANF, WDR45, HMX2, PCYOX1L, BHLHE40, NFATC3, EPHB1, TUB, NECTIN1, MCU, GBX2, INSM1, PPP1R14A, TOX, CYS1, MGRN1, MKRN2, PROP1, FGF20, FZD4, PLIN4, RRBP1, IL1R2, PPM1A, CLDN11, POU1F1, STRN, WARS2, FSCN2, FAM107B, FRS2, TRIM39, NTRK2, SFSWAP, HOXA1, EWSR1, LSM1, CHD4, USP53, USP39, ENPP1, ZFYVE26, KRTCAP2, POU4F1, ANKRD24, PKD1, SCRIB, FBXL15, DCLK1, GUSB, KCNMA1, DOCK9, IFT88, NPR3, APOE, LRP2, AAK1, NEU1, SEMA3F, AP3D1, RAB39B, GET1, AHRR, MIF, AQP4, BBS1, TECTB, C2CD2L, DYNC1LI1, SH3PXD2B, BDNF, NF2, ARV1, CTSD, TBX18, NEUROG1, LRIG3, MKKS, CXXC1, CAMSAP3, TRPV4, USP43, ATF2, RET, FGFR3, GPR152, FIGN, SPRY2, CHRNA9, GOLPH3, FHOD3, DNAJC5, LBH, TSHR, CDC50B, NFKB1, ERCC1, PTN, LFNG, NEUROD1, PAX9, OSBPL8, GAS2L2, APP, APAF1, LRIG2, KIF13A, HOXB2, CACNG2, P3H1, PLSCR5, BLOC1S6, NLK, EPYC, SRSF7, NAGLU, TPO, CEP85L, HIRIP3, OXSM, OXGR1, PNOC, SETD5, LMNA, NOG, NTRK3, RB1, CES1, HMX3, ASPN, TGFB2, DUOX2, SLC7A11, CS, FOS, HCN1, DUSP6, YWHAH, OTX1, CORO1C, CSNK1G2, HPN, UBE2G1, LATS1, CACHD1, UBE2B, CAPZB, CASP3, NECTIN3, BSN, ACAN, SLC19A2, BLVRB, CELSR1, DLX1, SRRM4, PAX2, SGMS1, GGT1, IKZF2, CYP17A1, ZNF24, MYO18B, HES1, PPFIA3, AP3M2, CDC37L1, CSF1, MPDZ, TMC2, EPHB3, TRAM2, BMP4, KIF3A, SLC5A5, CTNNB1, LAMA2, ARHGAP29, NPC1, ELMO3, SCARB2, SOD1, MED28, GABRB2, TRIM37, EMB, ESR2, SOBP, COL2A1, PRRX1, SORCS2, TGIF1, DIO2, SLC4A10, GATA3, KIF5A, PAX8, ADGRB1, SPTBN1, LDHB, PHF3, AXIN1, IFT20, TFAP2A, SNAP25, MED25, CLEC16A, DLX5, PRRC2C, EPHB2, KCNK5, KLHL18, GABRA5, SOX9, CXCR2, EPHA4, KCNA10, GJC3, KLC2, NEDD4L, SLC1A3, ADIPOQ, NEK5, HES5, LGALS3, FST, ATP6V1B1, FGFR1, PEX3

Column: 12915_2022_1349_MOESM2_ESM.xlsx-Table_S4-Table_S4_Highly_variable_genes
Genes (939): OR2D3, APOB, ZNF799, OR5V1, TPSAB1, GSTM4, NOTCH2, GGT1, PHF20L1, GYPA, CR1, TPSG1, MUC5B, OR5F1, OC90, SIRPA, OR4A5, OR4D5, FAM25A, OR6Q1, OR6S1, PRAMEF1, C4A, ZBED11, LYPD2, PKD1L2, PWP2, AGAP6, OR4F15, OR5M11, OR2J2, ZNF492, EHHADH, PSG6, OR2T1, FAM47C, FMN2, OR6T1, OR4K5, OR6B2, FAM153A, TAF1, C6orf15, TRDN, MUC22, PRAMEF2, FAM171B, SMN1, MADCAM1, RIMBP3B, HPS4, OR2S2, AMOT, GCDH, CDHR2, LAIR1, RGPD4, DSPP, VCX3B, OR6C2, NPIPB6, OR4K2, TAS1R2, USP17L2, PRAMEF11, GP1BA, PGLYRP4, PARP4, AGAP4, PASD1, TAS2R7, OR2Y1, OR4K13, AADACL3, DNAH5, PCDHB8, CNTNAP3B, OR7D2, OR5A1, OR2T34, POTEG, SPPL2C, OR8B12, RAP1GAP, ZNF219, BOD1L2, OR10A6, PRAMEF4, MAML3, FKBP1A, OR7D4, DENND4B, HYDIN, SLC25A5, PCNT, PGPEP1L, MUC12, TAS2R31, DRD1, FBXW10, GOLGA8N, UMODL1, KRTAP9-8, TAS1R3, OR9Q1, BRD2, MUC2, TAS2R40, TBC1D3F, OR2W3, TMA7, ZAN, OR5K1, HEMK2, OR6V1, USP17L19, ZNF37A, FRMPD2, DDX11, PABPC3, ZIC3, OR10AG1, SYNE2, OR5H2, OR5M8, ADGRE2, ELMO3, OR2D2, OR6K2, OR4D10, OR5AP2, OR51G1, MCTS2, OR13C4, OR1N1, ARSD, OR6C65, GOLGA6A, UCK1, OR13G1, OR8J3, DEAF1, GALNT6, THSD7A, PTEN, SIGLEC7, OR2F1, PRAMEF5, NCF1, HERC2, OR4E2, DRD4, ZXDA, OR51A2, OR2Z1, OR8H2, RPS17, DDX60L, OR5B2, MUC7, SH3BGRL3, OR1D2, RSPH10B2, OR1J4, TAS2R3, HLA-A, OR13C3, MUC5AC, CEP85, OR7G3, ZNF268, GSTT2B, STS, OR2A1, LRRC37A3, OR10J5, OR14A16, AKAP13, COL13A1, OR6A2, AARSD1, TAS2R50, VRK3, CLN3, MUC16, OR8U1, OBP2A, OR10S1, OR10A5, ANKRD36, OR2A2, OR5I1, CD276, OR2L3, CDC42EP1, TAS2R1, OR8B2, PRB4, CCDC34, PRAMEF7, TAS1R1, ZNF408, KCNJ12, PSG7, OR9G4, SYNE1, SERPINA1, PSG4, FAM8A1, NPIPA1, H2AP, SP6, TIMM23, OR7G1, OR4N5, GOLGA8A, OPN1MW2, PLK5, HLA-DPA1, WASHC1, MCTS1, WDR17, TAS2R16, FCGBP, GGTA1, PCDHB10, TSBP1, OR13H1, OR51D1, OR10K1, TBP, OR5L1, ADGRE1, OR1S2, FAT2, ZNF512, VCX3A, SVEP1, HLA-DOA, QRICH2, PRAMEF10, CFD, OR4C45, OR10G3, ZFPM1, OR6M1, SPATA31H1, HLA-DRB1, OR8I2, OR2T35, PCDHA4, OR10G9, ATAD5, OR8B4, OR4A47, POM121C, HDGFL2, MUC15, PRAM1, OR2L2, OR5H1, ARHGAP1, COL24A1, OR10K2, OR4X1, OR51F1, GTF2H4, HRC, OR2T12, OR6C4, GSE1, OR2L13, CASZ1, ZNF738, NLRP1, OR13A1, RGPD8, OR6C75, GOLGA6L6, OR10P1, OR11H6, OR10H2, LRRC37A, NBPF14, MYLK, TCERG1, HLA-C, KIR3DL1, OR10Q1, OR10V1, OR6C68, OR7E24, OR10X1, MYO15B, OR51M1, PCMTD1, HLA-B, OR11H1, SLC44A4, OR10G8, OR14I1, OR4F16, PABPC1, STH, MUC6, ANP32E, HCLS1, OR7G2, OR13C8, OR10H1, OBSCN, LAMA4, OR10H3, OR6B1, TCEANC, ANTXR2, PTGES3L, LILRB1, OR9A2, ODF1, FAM86B1, KMT2C, OR4C16, TAS2R46, GK3, MAP1A, MUC20, OR7A17, ZNF224, OR4C46, ZNG1A, OR5K3, CD1A, OR5B3, KIR3DL3, OR2AK2, SYCP2L, PAGE3, LGALS2, OR51S1, CRTC1, LSM2, HLA-DQA2, OR2V1, PSORS1C1, SPATA31A3, TAS2R5, OR11L1, RPGR, OR5P3, OR10A2, OR4F21, MAP2K3, UBXN11, OR10A7, SPANXD, GIGYF2, SYT16, EHMT2, POTEI, OR1G1, CLIC6, OR51E1, OR1J1, OR52I2, GPRIN2, OR6X1, ZNF284, FAM86B2, OR8D4, OR5A2, OR5AK2, NBPF12, OR51Q1, OR2H2, OR1F1, OR5M10, CORO7-PAM16, NRAP, MIPEP, OR4P4, KYAT3, OR1L6, C4B, ANKRD20A1, OR13C5, WDR87, CTBP2, TTN, CHM, RASGRP1, OPN1LW, IRS1, DCHS2, SLC5A3, VENTX, OR2M4, OPN4, GOLGA8K, MBD3L2, OR52H1, FANCB, OR2AG2, GPKOW, XKR3, MFF, OR5AC2, ZXDB, PPIAL4A, OR10G4, OR11G2, OR51B4, OR6C74, TAS2R43, OR2J3, OR5H15, TAS2R41, MUC13, APOA2, CACNA1F, OR4M2, EOLA2, OR1S1, OR13F1, PRAMEF6, OR4D1, GAGE12J, CELSR1, OR1L1, PCDHB7, COG3, MUC21, OR10H4, OR51B5, LRCH2, OR2T3, FBXW10B, GNAO1, OR5T3, OR2G2, OR2T8, MAMLD1, POTEE, FRG2C, HTT, OR10R2, PRAMEF13, OR9Q2, ANKRD36B, CFB, SLC9B1, HRNR, OR1Q1, TRIM31, OR2T10, BPIFB1, NEB, AHNAK2, FAM9A, MDH1B, OR4B1, TAS2R10, ITGA8, OR8K1, HLA-DQB2, OTOP1, OR14C36, MESP2, MELTF, CTAGE9, HLA-DOB, KRTAP10-2, OR2AE1, TMEM247, NUDT9, OR11A1, KRTAP5-8, C19orf33, OR7A5, ULK2, XIRP2, OR5AU1, OR4A15, OR2G6, TRPM1, ADAM29, ATAD3B, CT45A2, OR4L1, COL27A1, KIR2DL1, LGR4, FOXO4, OR4N4, COL4A3, TGOLN2, TG, CDSN, RP1L1, ITIH6, OR13J1, CTAGE15, MST1, OR6F1, OR10W1, OR1A1, OR4K14, MAGEB6, OR2B2, GTF2IRD2, OR5C1, GXYLT1, OR4F17, CEP170B, OR4C13, OR6K6, OR1N2, ZNF568, OR10H5, OR12D2, PSG9, USH2A, OR5J2, TRPM4, POU5F1B, CYP21A2, VSIG10, TMC4, PPP2R3B, CENPVL1, RFPL4AL1, ROBO3, CCDC177, GPRIN1, HLA-DRB5, TAS2R20, OR2A4, OR5D13, COL18A1, OR2T29, ZNF99, DCAF5, ACAN, SLC35G5, KASH5, OR3A1, OR8J1, OR4D9, ZNF525, OR6C6, AQP7, SIRPB1, OR1B1, SH2D1B, SPDYE8, RPS6KA6, PRAMEF18, OR3A2, TAS2R39, OR5K2, NBPF10, F5, IRF2BPL, OR8D1, OR6C76, OR9G1, ANKRD30BL, PSG2, OR4N2, OR2M2, C1QTNF9B, ZNF205, OR2W1, PSG3, DNAH11, DAPL1, OR13C9, OR51V1, SPIN2A, OR5AN1, NTM, SOX3, OR8U3, IGFN1, VCX2, HTN3, SLC35A2, OR2T27, NUDT4B, OR5W2, CMYA5, OR5M1, IFITM3, OR13D1, MUC4, TAF7L, OR4C6, OR8H3, OR5H6, PCDHA2, OR2H1, OR7C1, FAT1, SERPINA3, OR4F5, CPAMD8, PSG5, SLC25A26, PCDHB16, HLA-DQA1, OR2A14, POTEC, MBD3L3, OR10G7, COL25A1, BTNL9, PGA3, OR2T2, AKR1C8, PDE4DIP, ZNF93, ASIC5, TCF19, HLA-G, CUBN, WDR93, FBLL1, GREB1L, PHF1, HLA-DRA, ARHGEF28, OR4S1, POTEB2, OR6N1, TMPRSS13, ZNG1F, TIMM17B, SKIC2, REXO1, SPATA4, PAPSS1, PAGE2, PSG8, FAM186A, OR1J2, PAGE2B, OR10J1, CD99, KRTAP5-5, OR2T11, OR12D3, FLG2, FBN3, OR1E1, OR51L1, USP17L18, CGB3, CENPU, OR5D18, POTEJ, OR6N2, SSX4B, OR5D14, RIMBP3, KRT18, FAM47A, YIF1B, AHNAK, OR4C15, TEKT4, OVGP1, SPATA7, DCAF8, OR4D2, OR10C1, SLC25A11, CT45A5, ZNF208, OR8B8, OR2L8, PLEC, ZC3H11B, SLC45A3, RLN3, OR4C3, TCEAL9, DST, OR5H14, OR5B21, SPRR3, USP17L17, OR4Q3, HNRNPCL1, KSR1, OR2T4, SLC37A1, SLC25A48, OR4M1, LRRC37A2, OR6B3, HDLBP, OR14J1, ABCA13, CALML6, DTHD1, OR10A4, MKI67, OR1C1, ALPK2, FXYD5, OR5M9, ANAPC1, OR8K3, PQBP1, NBPF3, TAS2R38, CBX8, OR51B2, MICA, OR8A1, OR2AG1, RFPL4A, TAS2R13, LTBP2, OR5AR1, OR5T2, PRIM2, GOLGA8G, OPN1MW, MT1A, LILRB2, OR2T33, OR14K1, OR51B6, SPTBN5, OR10A3, RPUSD1, OR2B6, TPRX1, LILRB3, OR4S2, UGT2B4, PPIAL4G, OR5B12, OR1E2, PLA2G5, TAS2R8, TACC2, PLEKHM1, FNBP4, KRTAP4-7, TSLIG3B, ROBO4, OR4A16, ANTXRL, OR2M7, OR5L2, FAM174B, OR8B3, TAS2R9, E2F4, COL6A6, OR5B17, TAS2R19, QTGAL, OR2A7, EPPK1, OR1L3, OR9I1, OR2K2, USP6, NOTCH2NLA, OR8K5, KIR2DL4, ACACA, OR10Z1, OR5K4, FRG1, TRIM49, MAPT, KRTAP10-10, KRTAP9-2, PRB1, OR2A5, CEL, PLIN4, ANO7, PKD1L1, MPHOSPH6, PTPN18, MSH3, NBPF1, MUC1, OR2A42, NELFE, OR4C11, HFE, OR3A3, TPTE, OR7A10, DMBT1, SALL3, CDC27, OR1A2, OR8S1, TAS2R4, OR11H4, TPSD1, TAS2R42, OR51T1, TCEAL4, CCZ1, ARHGEF40, GAGE13, MYDGF, TAS2R30, FGFR1, KANSL1, OR9A4, AQP12B, OR5M3, CNN2, OR8H1, NPVF, ZNF717, ALMS1, SLC9C1, OR6C3, MAGEC1, CCDC163, OR5P2, DCAF8L2, OR8D2, ABCC6, POM121, PPFIA3, PSG1, OR10AD1, LCE1F, TAAR2, OR8G1, RSPH10B, IQCN, OR13C2, MAGEA3, OR2G3, IFNAR2-IL10RB, TAS2R60, KRTAP1-1, CELA1, OR4K15, EOLA1, NBPF15, ANKRD30A, ABCD1, OR1D5, OR7C2, OR4C12, WASHC2C, AKR1E2, ESX1, IFNAR2, SRGAP2B, OR2A25, CXorf65, MUC17, TAP2, FADS1, OR1L4, POTEF, CCHCR1, KRTAP4-5, LAIR2, OR10T2, TNXB, FAM133A, OR2A12, PRUNE2, KRTAP5-10, OR2T5, BTNL2, ZNF443, OR1L8, OR6C1, VARS1, FOXP3, OR2F2, COL22A1, CD109, HSPG2, OR1M1, TMEM52, OR4F6, OR4K1, ZDHHC11, OR4D6, PER3, LAMA5, APOBR, HLA-DMB, OR5T1, SELPLG, OR5D16, OR4K17, MAGED2, PPP1R2B, OR2M5, NUTM2A, OR5AS1, NBPF20, SYT15, CENPF, KRT10, MDN1, OR6K3, MAP7D3, WDR90, RAB40AL, CUX1, SFT2D1, OR4X2, OR2M3, FRG2B, BCLAF1, POMT1, OR51I1, SPATA31E1, PNPLA3, OR10G2, DHFR, MUC3A, OR4D11, MED16, OR6Y1, OR2B11, OR2C1, OR2T6, ZFHX3, OR2B3

Column: 12915_2022_1349_MOESM2_ESM.xlsx-Table_S4-Unnamed_1
Genes (935): LGR4, OR13F1, NPVF, RPGR, AMOT, RAB40AL, RSPH10B, OR2W1, OR8A1, OR5M1, XIRP2, OPN4, OR7G1, CHM, APOA2, PER3, SVEP1, FAT1, POTEB2, PRAMEF6, GXYLT1, PCDHB7, UBXN11, OR3A1, RFPL4AL1, OR5H1, HSPG2, HYDIN, SLC9B1, DHFR, OR6C75, HFE, PRAMEF4, EOLA2, OR4L1, PPIAL4A, RGPD4, OR13C5, ANKRD30BL, FAM171B, OR6X1, LAMA4, USP17L17, OR10W1, OR10AG1, KRTAP4-5, OR5I1, CD1A, NBPF3, OR10A2, OR2H2, KRTAP10-10, SLC25A11, SSX4B, FRG2B, COL18A1, OR2G3, OR1C1, LRRC37A3, MAML3, OR7A5, PRUNE2, OR5M3, LAIR1, OR4D11, OR2B2, OR10A7, OR51D1, OR11H4, ADGRE2, NEB, SH3BGRL3, OR10X1, GIGYF2, PCDHA4, KRT18, PASD1, OR1J1, SPATA31H1, HLA-DMB, OR4F17, OR4K15, FAM174B, OR5AK2, PLEKHM1, VRK3, LRRC37A, OR13G1, CENPVL1, ANTXR2, OR4K2, OR6N1, GREB1L, KRT10, OR2AG2, OR8B4, NTM, ZNF99, PHF1, MBD3L3, SFT2D1, PRAMEF5, FBLL1, COL6A6, PPP2R3B, SIRPA, PSG7, TRIM31, OR4S1, NBPF15, OR5K3, OR10J1, OR51M1, VCX2, GOLGA6L6, OR10S1, OR7E24, BOD1L2, SPRR3, OR2L2, LILRB3, TMA7, HNRNPCL1, CENPF, OR4A5, ZNF219, MAP2K3, PAGE2, PCDHB16, CD109, TIMM17B, SPATA4, OR10AD1, MYO15B, OR6Q1, OR10T2, OR8B3, TAS2R7, OR13A1, LYPD2, RPS17, REXO1, OR8H2, OR5P3, OR4N4, OR10Z1, OR6K2, OR4K5, DEAF1, NPIPA1, OR2A7, OR1B1, OR2K2, OR2T11, AARSD1, OR51B6, OR4K13, TPSG1, OR2T3, CEL, FRG2C, GOLGA6A, POTEF, TAS2R19, GNAO1, PRAMEF13, OR12D2, CNN2, TAS1R3, MAP1A, OR13C2, OR2AE1, ARHGAP1, OR2F1, OR2D3, ANP32E, MAGEB6, PGPEP1L, PHF20L1, OR8D2, TAS2R10, LRCH2, MUC7, OR4C16, NPIPB6, VSIG10, CELA1, KANSL1, SMN1, AGAP6, SLC25A26, OR51T1, OR5H14, CFB, GTF2IRD2, HCLS1, LILRB1, OR9Q1, CCDC163, AHNAK, OR7A17, OR8U3, DCAF5, OR1J2, HLA-G, OR9I1, PSG4, OR4F16, HTT, OR14K1, TAS2R14, HLA-DOA, SP6, LILRB2, OR4F5, TAS2R42, CELSR1, OR2S2, PRAMEF10, OR5AP2, TAAR2, NBPF20, ZNF443, OR3A3, SLC5A3, CYP2D7, FOXP3, USH2A, OR2A5, HPS4, CCDC177, OR5D14, SPATA31A3, OR5AR1, DCAF8, OR5T1, MAGED2, OR51F1, OR4A15, MICA, OR1N1, CYP21A2, HRNR, EHHADH, OR13H1, ZNF208, COL4A3, OR10H5, OR10Q1, OR2A25, OR10G9, OR1D2, MADCAM1, CD276, OR6A2, EOLA1, OR14I1, FAM25A, OR5F1, SIRPB1, SPANXD, MUC6, MPHOSPH6, OR6F1, FGFR1, ACACA, OR2L3, ZNF492, STH, OR5H15, BTNL9, DSPP, OR8B2, YIF1B, CRTC1, TRPM1, QRICH2, SLC25A5, KRTAP10-2, CTAGE9, FAM133A, ASIC5, MUC16, OR4C6, TMEM247, DMBT1, MCTS2, H2AP, OR2T34, SYNE2, ANO7, AQP7, OR9A4, OBP2A, OR2T2, ABCC6, PNPLA3, DENND4B, OR14J1, AADACL3, MDN1, OPN1LW, AQP12B, OR10A4, OR2M7, OR10K2, HLA-C, TBC1D3F, POM121C, ZBED11, TAF1, FBN3, APOBR, PSG6, OR2F2, ULK2, OR10J5, HLA-DRB1, TAS1R2, ZNF799, PSG1, PPFIA3, KIR3DL3, MUC12, ZNF408, OVGP1, PQBP1, OR5AC2, OR5J2, MYLK, HLA-DRB5, GSTT2B, OR11G2, MAGEC1, GSTM4, PSG3, FAM47A, TSLIG3B, MT1A, LAIR2, OR5H2, TIMM23, OR4C46, OR8H1, OR7D4, OR10A6, OR6K6, EPPK1, ZXDA, IRS1, OR4D1, SYT16, ANKRD20A1, OR51B4, SPPL2C, FXYD5, OR52I2, PCDHB8, WDR90, OR1S2, GPRIN2, OR1S1, OR4D9, MYDGF, OR8J1, ZIC3, DCAF8L2, TEKT4, OR4M1, ADAM29, NBPF10, OR5L2, CR1, GPRIN1, GOLGA8G, SLC35G5, OR8K1, FAM86B1, OR2L13, OR10H4, DAPL1, OR5AS1, OR4F15, MAMLD1, OR11H1, MELTF, TAS2R8, OR12D3, PCMTD1, RSPH10B2, PSG9, ANTXRL, CXorf65, OR2A2, OR10H3, RIMBP3B, MUC1, FRG1, PGA3, KYAT3, SPDYE8, FBXW10B, HEMK2, EHMT2, OR51I1, OR7C1, OR4F6, FAM153A, OR10A5, OR6C3, OR14A16, ADGRE1, DST, GYPA, GTF2H4, ARSD, GGT1, ZNF568, OR6C2, MIPEP, OR5V1, VCX3B, UMODL1, RASGRP1, OR51G1, OR5M9, CT45A5, OR2M3, OR1A1, OR51E1, OR2Z1, ANAPC1, OR4C15, TMPRSS13, PTPN18, PRB4, SPIN2A, HLA-DQA2, TMC4, TAS2R1, MUC4, SERPINA1, OR4C11, OR2W3, CLIC6, F5, OR6B1, TAS2R40, WDR87, QTGAL, TCEAL4, MDH1B, OR5AN1, PCNT, DRD1, MUC17, PRAM1, OR4S2, TAS2R16, MAGEA3, ESX1, WDR93, ROBO4, WDR17, MUC20, OR5K4, CDC27, TAS2R38, RAP1GAP, OR5W2, OR2T10, PDE4DIP, TTN, DTHD1, KRTAP9-2, SALL3, MESP2, OR2Y1, ANKRD36, KRTAP1-1, OR10G2, OR10V1, OR8H3, NUDT4B, OR6C4, USP6, RPS6KA6, FADS1, ATAD3B, PTEN, ALMS1, IRF2BPL, OR2T8, ODF1, TAS2R50, CASZ1, OR1G1, GOLGA8K, OR10R2, PKD1L1, GAGE12J, NUTM2A, GGTA1, OR2T5, RFPL4A, CLN3, TAS2R31, RGPD8, PWP2, FMN2, GALNT6, PSG5, PABPC3, E2F4, KRTAP5-5, OR14C36, TAS2R39, DDX11, TAS2R20, OR4K1, OR8I2, OR8B8, OR2A1, OR8K3, OR51V1, NBPF1, OR5B3, TAS1R1, VARS1, SOX3, MED16, AKAP13, OR13C9, FAM47C, OR1M1, TACC2, OR5K2, COL27A1, PKD1L2, CALML6, BPIFB1, SLC25A48, OR6Y1, OR9Q2, OR10H1, OR2T27, RIMBP3, OR51L1, PRAMEF18, KIR2DL4, MFF, OR2T6, POM121, OR10C1, FLG2, PPP1R2B, OR5L1, PLK5, OR4K17, OR6N2, XKR3, TRPM4, OR5M8, ZNF205, TCEANC, OR1F1, OR7C2, THSD7A, ABCA13, ARHGEF28, OR6C1, OR6C65, TBP, PLIN4, CUBN, MUC2, STS, OR51Q1, AKR1C8, GPKOW, OR5M10, TPRX1, OR1N2, LAMA5, OR13C8, CENPU, OR5P2, TAS2R60, GAGE13, OR5M11, OR5D18, MUC3A, OR2T12, OR7D2, CBX8, CDC42EP1, DDX60L, DNAH5, CPAMD8, FAM9A, OR2D2, SERPINA3, PAGE2B, SIGLEC7, LCE1F, COL22A1, ZNF717, KRTAP4-7, POTEC, OR4M2, ZNF37A, FAM8A1, SLC35A2, OR7G2, RPUSD1, ITGA8, DNAH11, OR1L8, PPIAL4G, AHNAK2, TPSD1, OR6C76, FBXW10, POMT1, OR8J3, OC90, GOLGA8N, FAT2, CUX1, COG3, OR2A12, NBPF12, FRMPD2, FOXO4, WASHC2C, OR8B12, SKIC2, OR11H6, ZFHX3, OR7A10, PRAMEF7, TNXB, OR2G6, OR2T4, MUC5AC, OR2B6, OR8D4, MST1, ZNF224, CCDC34, OR1A2, OR4X2, ROBO3, SPATA31E1, OR6B2, OR4N2, OTOP1, MKI67, TRDN, CMYA5, ZXDB, OR2M2, OR2AG1, OPN1MW2, TAS2R46, OR1J4, KRTAP5-10, TCEAL9, PAGE3, KSR1, GSE1, CEP170B, ATAD5, OR11L1, OR1D5, TAS2R3, CTBP2, OR9G4, GP1BA, PSG8, BCLAF1, PAPSS1, OR5C1, SH2D1B, OR2J2, TGOLN2, OR8S1, ZNF512, HLA-DQB2, OR5K1, PABPC1, SYNE1, OR4K14, TPTE, OR6M1, PGLYRP4, OR1L6, OR1L4, OR5B21, OR1E1, OR2C1, C6orf15, OR4D6, KRTAP9-8, KIR3DL1, SPATA7, OR4A47, ELMO3, HLA-A, BRD2, PCDHB10, KMT2C, AGAP4, OR1Q1, OR6C6, ALPK2, CDSN, OR2T35, MBD3L2, PRB1, DCHS2, OR8K5, PRAMEF1, KRTAP5-8, FAM186A, FKBP1A, OR2AK2, USP17L2, PLEC, NBPF14, CCZ1, ANKRD30A, CNTNAP3B, OR5D16, TMEM52, LGALS2, TAS2R4, SYCP2L, OR4D5, HTN3, OR10A3, OR2H1, OR13J1, CACNA1F, HDLBP, PARP4, OR5D13, OR7G3, SRGAP2B, CT45A2, POU5F1B, UCK1, PSG2, OR52H1, OR2A14, LTBP2, MSH3, OR2M4, OR10P1, CD99, OR5H6, OR5A2, RLN3, OR5A1, KIR2DL1, FAM86B2, NELFE, KCNJ12, HLA-B, OR2B3, MUC22, OR51A2, POTEJ, HLA-DPA1, MCTS1, CCHCR1, ANKRD36B, TAS2R30, TAS2R43, OR10G3, OR8U1, COL25A1, PRAMEF2, POTEI, MAPT, OR4P4, MUC5B, OR9A2, ZNF525, OR2A4, COL13A1, ZNF268, OR5T2, ZNG1A, OR5B17, APOB, MUC21, OR4N5, MAP7D3, PLA2G5, CEP85, OR2A42, IFITM3, KASH5, TCERG1, C1QTNF9B, TRIM49, OR2M5, OR2J3, HLA-DRA, FANCB, LRRC37A2, OR6T1, OR10K1, OR10G8, IFNAR2, OR11A1, SLC37A1, CFD, ZFPM1, ZNF738, SELPLG, OR4C12, SLC44A4, HLA-DQA1, OR5AU1, ZDHHC11, MUC15, OR51S1, OR1E2, ITIH6, NOTCH2, TAS2R9, OR6C68, TAS2R41, OR10G7, FNBP4, OR2B11, OR4B1, POTEG, HRC, OBSCN, FCGBP, AKR1E2, OR4E2, OPN1MW, BTNL2, OR4F21, OR1L1, SPTBN5, OR2T29, TAP2, MUC13, OR5B2, OR8D1, OR2T1, OR4C45, C19orf33, HERC2, TG, OR3A2, OR4Q3, PTGES3L, HLA-DOB, ARHGEF40, OR2G2, OR6B3, TSBP1, COL24A1, NLRP1, ZAN, PCDHA2, LSM2, OR1L3, SYT15, OR4X1, TAS2R5, OR6C74, GOLGA8A, IQCN, IGFN1, C4B, ZNG1F, OR5B12, OR4A16, ABCD1, SLC9C1, PRAMEF11, OR10G4, NUDT9, ZNF93, OR13C3, OR8G1, CTAGE15, PRIM2, ACAN, OR10H2, POTEE, OR13D1, OR2T33, ZNF284, VENTX, OR6K3, TAF7L, PSORS1C1, SLC45A3, TAS2R13, OR6V1, OR4D10, OR4C13, USP17L18, GCDH, RP1L1, C4A, OR2V1, DRD4, ZC3H11B, OR4C3, WASHC1, OR4D2, CDHR2, USP17L19, UGT2B4, NRAP, OR5T3, TCF19, VCX3A, OR51B2, TPSAB1, OR2L8, CORO7-PAM16, NCF1, OR13C4, OR6S1, OR9G1

Column: 12915_2022_1349_MOESM2_ESM.xlsx-Table_S7-Unnamed_3
Genes (11): CACNA1H, NRG1, CACNB3, CACNA1S, ITGB1, TTN, FLNA, MYLK, NTRK1, TGFBR1, P2RX7
